Paper: PMC3730349
Gene lists read by software from the paper's tables and supplementary files (Rummagene). Names were converted to human gene symbols, whatever the organism studied; row order is not kept.

Column: supp_evt097_Supplementary_table_S10.xlsx-Silkie-Annotation
Caption: Supplementary Data
Genes (112): TERF1 EPHA10 PLXNB1 RFC1 REEP1 BBS7 TBX2 WDR90 STIL TNFRSF13C PLA2R1 MYO15A BTN1A1 ELMO3 ENO4 APEH LHPP MYBBP1A NDUFAF7 TDRD1 TBX15 NSUN4 SORCS1 AIRIM ALOX5 ARHGAP28 UIMC1 KCNN2 IL4I1 RASAL1 MMS19 RIF1 BRD2 AP4B1 DCHS2 RASGRP1 TCTN1 VWA3A KCNRG SCG5 EPS15 SDAD1 CENPF SLC26A7 POP1 PLXDC1 AHI1 XRRA1 MAN2B2 MBOAT4 NIPA1 MOCS2 SYT16 CARMIL2 SPAG1 CTNS RHAG FAS CHTF18 CST7 C1QL3 TRPV4 TTF2 ALPK1 GZF1 POLR3E HLCS TTYH3 PDCD11 CTTNBP2 A2M ARL9 ELMO1 THNSL2 CPD ZBTB8A TSNAX NHLRC2 KAT2A ACRBP PCARE GPA33 KCNB2 DBF4B PKHD1 SFXN3 MCAT NOX4 ALG2 DDX11 NIPAL4 DLGAP5 ADAM19 ALAS1 OBSL1 LOXL4 SAR1B RARRES1 PARL HSD11B2 ELP2 CAPN13 SLC10A1 MYBPC1 EXOC3L1 DNAI7 UBASH3A MLKL IGSF10 GRB14 ALG5 CUBN

Column: supp_evt097_Supplementary_table_S10.xlsx-TCC_L2-Annotation
Caption: Supplementary Data
Genes (193): SORCS1 PARL RIF1 EPB41L4A KAT2A FER1L6 ASNSD1 GPA33 NIPA1 NAPRT FANCM STARD9 CFAP69 RCCD1 PLXNB1 TSGA10 TNN ADI1 BRAT1 IL4I1 DDAH1 RASGRP1 INPP5K AP4B1 LYST CCL4 OGG1 CCDC88A LHPP SAR1B ATR SYCP1 KCNB2 LARGE1 DHX38 SYNJ2 UNC13D TP53RK DNAI3 OLFM4 LRRC31 STXBP4 COMMD6 COPA ZBTB8A CNTN3 DHTKD1 VWDE NSUN4 NIPAL2 HES4 HEPACAM2 FAS PINK1 PODXL TNIP3 EFCAB7 GALNT18 PIK3C3 ACACA RARRES1 ADGRF5 BRCA2 CTTNBP2 ALS2CL IGSF10 SRSF4 RNLS COL28A1 ELN DYNC2I1 LRP1B FASN WDR6 ARHGAP28 MUC13 ELMO1 CDC42BPA GRID2IP MYO1F BBS7 SFI1 MRPS2 GLRX3 GALNT15 RPN2 CUBN CACHD1 UNC13B SEMA3G DPH1 ADAM8 SOAT1 ALG2 PP2D1 FAT3 CHD5 GFM2 RAP1GAP ABCA7 ARHGEF37 ROBO3 MMS19 LDHD HSD17B12 D2HGDH TCTN1 FOLR1 MSRB1 HMMR COL24A1 SOX13 SLC1A3 REEP1 DMXL1 FCHO2 EPHA10 C1QL3 MEGF6 ATP8B1 C22orf23 CA9 CUTA PCARE ZBTB42 MYBBP1A MCCC2 HMGCS2 NES TULP1 ZNF106 GLT8D2 CYB5R2 TBC1D31 RFC1 TTYH3 QRICH2 SERGEF DBF4B NTSR1 TDRD1 SYT9 ASZ1 MOCS2 PPP6R2 ARL9 ARFGEF3 SLC45A1 PAOX ALPK3 CRISPLD2 PARD3 SLC26A7 RASAL1 DNAAF11 CTNS OCSTAMP BTN1A1 OSMR HSD11B2 POP1 ALOX5 DNAH9 MBL2 AXIN2 CLDN16 PTGFRN LY75 GRB14 TEAD3 NIPAL4 MBOAT4 SIRPA PTPRJ NEU4 LRRD1 IL31RA ROBO4 SACK1H BUB1B AHI1 ALAS1 GSR OBSL1 LOXHD1 THNSL2 NIN FLOT2 PRR35 TTC21B CST7 SLC75A1 DCHS1

Column: evt097.nxml--Gene
Caption: or/and Silkie have been reported to be associated with phenotypes in other chicken breeds (**table 6**)  Identified nsSNPs Reportedly Associated with Phenotypes in the Other Breeds of ChickenMXPOMCOvocalyxin-32GnRHRACANiNOSCCL4PRDM16MBL2LIPL
Genes (6): CCL4 POMC PRDM16 ACAN MBL2 MX1

Column: supp_evt097_Supplementary_table_S6.xlsx-Genes-Associated_Gene_name
Caption: Supplementary Data
Genes (87): GRB10 MOXD1 AIRE KIAA1614 RSPO3 MCRIP2 SHH VPS13B FCHSD2 NCOA2 TBX3 SLC12A5 FBXO43 SIX1 CD247 RNF19A NRG3 TOPAZ1 MGMT CDC42BPA CDKN2C GPCPD1 MAP7D1 KCNQ4 CABP7 IL4I1 TBX4 LRRC38 RAPGEF4 MTFR1 SIX6 WWOX CMTM3 MKNK2 UNCX ARVCF VPS72 TARBP1 RNF217 MYLK2 RIMS3 GMDS YKT6 CPNE8 SEMA3E CSPP1 TFAP2A TMEM35B YPEL4 EXOC4 PRCP KATNIP TACC2 ZNF503 IGSF3 SCAP NKAIN3 PABPC1 RGS7 RFT1 ZMAT5 CSF2RB KIAA0408 STX6 AP3S2 IRX5 FOXS1 SRRM1 SPDEF ZIC1 PKDREJ SLC20A1 EGLN1 EDARADD EXT2 NPRL3 RHD CD8A ZNF512B FTO MACF1 ERGIC1 PARN SEMA5A MATN2 GATA5 RAD54L2

Column: supp_evt097_Supplementary_table_S7.xlsx-Silkie_SV-gene_name
Caption: Supplementary Data
Genes (31): RNGTT EDA MYO7A SAR1B ANKS1B MUC21 CDKL1 TBX15 DCLK2 MAPKBP1 CHD4 MGMT SMURF1 HS1BP3 PODXL IGF2R SMARCAL1 EGLN1 ACAN OBSCN SHROOM1 WTAP FILIP1L PACRG UVRAG SCAF8 ID2 EFCAB5 LIMCH1 TMEM209 SUGT1

Column: supp_evt097_Supplementary_table_S7.xlsx-L2_SV-gene_name
Caption: Supplementary Data
Genes (34): TDRD9 RAB11FIP2 ERMARD EDA SLC4A1AP WTAP MYO7A FILIP1L FBXL13 PACRG KCNB2 CAMKMT PIK3C2B MAPKBP1 QRICH2 ADPGK NUP98 TBX22 LRP2 UNC45A SMC3 UTRN BBS4 WDR86 ADHFE1 EFCAB5 NLGN3 DSCAML1 RNGTT MUC21 TNN LIMCH1 ADAMTS20 OBSCN
